Paper: PMC4704494
Source: Rummagene, which extracts columns of genes from supplementary tables. Genes are given as human symbols even where the study used another organism, and not in the table's order.

Column: MSB-11-846-s004.docx-0-Cluster
Caption: similarity, whereas in other cases, chemically distinct compounds shared high interaction profile similarity (see **Table EV2**)  Table EV2  Click here for additional data file
Genes (11): PLAC8, C2, SUPT20H, C4A, C12orf57, C5, C7, BBS9, C9, C6, C3
